Paper: PMC3597495
Gene lists read by software from the paper's tables and supplementary files (Rummagene). Names were converted to human gene symbols, whatever the organism studied; row order is not kept.

Column: pgen.1003365.s007.docx-0-Table_S3_Candidate_genes_based_on_their_function
Caption: of the cytoskeleton, chromatin remodeling, cilia development and the involvement in important developmental pathways (**Table S3**)  Candidate genes based on their function.(DOCX)  Click here for additional data file
Genes (60): IRS1 ZSCAN18 CEP120 ZSCAN1 FOSL2 ZNF513 ZNF280A UBXN7 IFT172 SEMA6A WDR36 TOP3B RBBP5 RNF168 CHD1L ZNF544 LOX BCL9 CEP19 ZNF417 YPEL1 DNMT3A CUL3 PAX3 ZNF274 DSTYK TPPP ZNF135 ZNF280B MAPRE3 AGBL5 APC MAPK1 ZNF606 MDM4 INTS11 PRDM6 SUPT7L ZNF418 ZNF329 BMPR2 SRFBP1 ASXL2 MCC EPB41L4A DLG1 ZNF512 NUCKS1 GPN1 PAK2 AP5M1 PIK3C2B PRKAB2 CENPA CAMK4 ZNF608 PPP1CB GTF3C2 CSNK1G3 ZNF256

Column: pgen.1003365.s010.docx-0-Table_S6_Significant_differentially_expressed_candidate_genes_within_the_identified_CNVs
Caption: (31%) showed a significant differential gene expression in the direction of the respective CNV (**Table S6**)  Significant differentially expressed candidate genes within the identified CNVs.(DOCX)  Click here for additional data file
Genes (51): ZNF256 WDR53 DOCK10 KHK RBBP5 EXOC5 NUCKS1 FBXO45 EPHA4 GPHRA RAB29 SLC5A6 CUL3 HADHB ZNF512 TFRC WDFY1 GPHRB DLG1 TRMT61B ACSL3 FOSL2 AGBL5 AGFG1 HADHA AP5M1 SLC41A1 MRPL33 ATRAID NCBP2 CAD BDH1 PPP1R15B SNX17 GPN1 MDM4 GTF3C2 DNMT3A ACP6 NRROS PPM1G NUAK2 PIK3C2B MRPL44 MPV17 PRKAB2 CD160 DSTYK SUPT7L PCYT1A OST4
